Paper: PMC3232006
Source: Rummagene, which extracts columns of genes from supplementary tables. Genes are given as human symbols even where the study used another organism, and not in the table's order.

Column: v1.xml-Table_2-Gene_s
Genes (5): HHIP, ADGRG6, HMGA2, ADAMTSL3, EFEMP1

Column: v1.xml-Table_4-Gene_s
Genes (35): ACAN, ZNF462, GDF5, HMGA1, DOT1L, SOCS2, ILRUN, GNA12, FUBP3, HHIP, ZBTB38, JAZF1, HMGA2, ADGRG6, HLA-B, CDK6, H1-3, ADAMTS17, IHH, LCORL, PTCH1, SPAG17, PRKG2, BMP2, SCMH1, EFEMP1, LIN28B, DLEU7, CATSPER4, BMP6, UQCC1, DYM, ZNF678, H4C6, DNM3

Column: v1.xml-Table_5-Gene_s
Genes (8): MC4R, TMEM18, GNPDA2, MTCH2, NEGR1, FTO, KCTD15, SH2B1
